Paper: PMC11650987
Gene lists read by software from the paper's tables and supplementary files (Rummagene). Names were converted to human gene symbols, whatever the organism studied; row order is not kept.

Column: jvi.01581-24-s0001.docx-3-Proteins
Genes (29): ATP5PB, BCOR, CALML5, CCT8, CHEK1, COPS2, COPS3, COPS4, COPS5, COPS6, COPS7A, CUL4B, DAD1, DDB1, HAT1, IK, LYPLA2, MCM10, MEF2D, NOSIP, NUDCD2, PRCC, SCNM1, SDE2, SLC25A11, STUB1, UQCRC2, VCPIP1, WRNIP1
